Paper: PMC12208971
Source: Rummagene, which extracts columns of genes from supplementary tables. Genes are given as human symbols even where the study used another organism, and not in the table's order.

Column: 12035_2025_Article_4807.nxml-Table_1-Protein
Genes (13): ABCC4 ABCG2 CDH5 OCLN PECAM1 SLC22A7 SLC22A8 SLC22A9 SLC29A1 SLC2A1 SLCO1A2 SLCO2B1 TFRC

Column: 12035_2025_4807_MOESM2_ESM.xlsx-Sheet1-Unnamed_4
Genes (29): ABCA1 ABCA2 ABCA3 ABCA5 ABCA6 ABCA7 ABCA8 ABCB1 ABCB10 ABCB11 ABCB6 ABCB7 ABCB8 ABCC1 ABCC10 ABCC11 ABCC3 ABCC4 ABCC5 ABCD1 ABCD3 ABCD4 ABCE1 ABCF1 ABCF2 ABCF3 ABCG2 ACTB AFDN

Column: 12035_2025_4807_MOESM2_ESM.xlsx-Sheet1-Unnamed_5
Genes (29): ATP1A1 B2M CDH5 CGN CLDN12 CTNNA1 CTNNB1 FCGRT IGF1R IGF2R INSR JAM3 LDLR LRP1 LRP10 LRP11 LRP12 LRP4 LRP5 LRP6 LRP8 MARVELD2 OCLN PECAM1 PIGR SLC10A3 SLC11A2 SLC12A2 SLC12A4

Column: 12035_2025_4807_MOESM2_ESM.xlsx-Sheet1-Unnamed_6
Genes (29): SLC12A5 SLC12A6 SLC12A7 SLC12A9 SLC15A3 SLC15A4 SLC16A1 SLC16A2 SLC16A3 SLC16A7 SLC17A5 SLC18B1 SLC19A1 SLC19A2 SLC1A4 SLC1A5 SLC20A1 SLC20A2 SLC22A4 SLC22A5 SLC22A8 SLC23A2 SLC25A1 SLC25A10 SLC25A11 SLC25A12 SLC25A13 SLC25A14 SLC67A1

Column: 12035_2025_4807_MOESM2_ESM.xlsx-Sheet1-Unnamed_7
Genes (29): SLC25A15 SLC25A16 SLC25A17 SLC25A19 SLC25A20 SLC25A22 SLC25A23 SLC25A24 SLC25A25 SLC25A26 SLC25A28 SLC25A29 SLC25A3 SLC25A30 SLC25A32 SLC25A33 SLC25A35 SLC25A36 SLC25A37 SLC25A38 SLC25A4 SLC25A40 SLC25A44 SLC25A46 SLC25A5 SLC25A52 SLC25A6 SLC26A11 SLC26A2

Column: 12035_2025_4807_MOESM2_ESM.xlsx-Sheet1-Unnamed_8
Genes (29): SLC26A6 SLC27A1 SLC27A3 SLC27A4 SLC29A1 SLC29A2 SLC29A3 SLC2A1 SLC2A12 SLC2A13 SLC2A3 SLC2A6 SLC2A8 SLC30A1 SLC30A4 SLC30A5 SLC30A6 SLC30A7 SLC30A9 SLC31A1 SLC32A1 SLC33A1 SLC35A1 SLC35A2 SLC35A3 SLC35A4 SLC35A5 SLC35B1 SLC35B2

Column: 12035_2025_4807_MOESM2_ESM.xlsx-Sheet1-Unnamed_9
Genes (29): SLC35B3 SLC35B4 SLC35C1 SLC35D1 SLC35D2 SLC35E1 SLC35E2B SLC35E3 SLC35E4 SLC35F2 SLC35F6 SLC35H1 SLC36A1 SLC36A4 SLC37A2 SLC37A3 SLC37A4 SLC38A1 SLC38A10 SLC38A2 SLC38A4 SLC38A5 SLC38A6 SLC38A7 SLC38A9 SLC39A1 SLC39A10 SLC39A11 SLC39A14

Column: 12035_2025_4807_MOESM2_ESM.xlsx-Sheet1-Unnamed_10
Genes (29): SLC39A3 SLC39A6 SLC39A7 SLC39A8 SLC39A9 SLC3A2 SLC41A1 SLC41A2 SLC41A3 SLC43A1 SLC43A2 SLC43A3 SLC44A1 SLC44A2 SLC44A4 SLC45A1 SLC46A1 SLC46A3 SLC49A4 SLC4A10 SLC4A11 SLC4A1AP SLC4A2 SLC4A7 SLC4A8 SLC52A2 SLC5A3 SLC5A6 SLC66A1

Column: 12035_2025_4807_MOESM2_ESM.xlsx-Sheet1-Unnamed_11
Genes (29): NHERF1 NHERF2 SLC66A2 SLC66A3 SLC6A15 SLC6A6 SLC6A8 SLC6A9 SLC7A1 SLC7A11 SLC7A2 SLC7A5 SLC7A6 SLC7A6OS SLC8A1 SLC8B1 SLC9A1 SLC9A6 SLC9A7 SLC9A8 SLC9B2 SLCO2A1 SLCO2B1 SLCO4A1 TFRC TJP1 TJP2 VCL VLDLR
